Paper: PMC13670877
Source: Rummagene, which extracts columns of genes from supplementary tables. Genes are given as human symbols even where the study used another organism, and not in the table's order.

Column: ao6c07302_si_001.pdf-2-Target_Gene
Genes (8): HDAC1, PIK3CA, AKT2, AURKB, AKT1, CTSK, EGFR, MTOR

Column: ao6c07302_si_001.pdf-3-Target_Gene
Genes (7): HDAC1, AKT1, CTSK, PIK3CA, EGFR, MTOR, AURKB
